Gene lists read by software from the paper's tables and supplementary files (Rummagene). Names were converted to human gene symbols, whatever the organism studied; row order is not kept.

Genes (2076): A2M AAGAB AAMDC AAR2 AASDH ABCA10 ABCF2 ABHD12B ABHD15 ABI3 ABI3BP ABLIM1 ABRAXAS1 ACCSL ACRV1 ACSBG2 ACSF2 ACSF3 ACTL6A ACTL9 ACTR3C ADAMTS13 ADCY10 ADD3 ADGRA2 ADGRF5 ADGRV1 AEN AFAP1L1 AGBL5 AGPAT4 AGPAT5 AGTPBP1 AHI1 AHSA1 AIF1L AIFM1 AIPL1 AJAP1 AKAP1 AKAP12 AKAP19 AKIRIN1 AKIRIN2 AKT3 ALB ALDH1L1 ALG9 ALKBH4 ALPK2 AMBRA1 AMD1 AMER2 AMER3 AMIGO2 AMN1 AMOTL1 ANAPC10 ANAPC4 ANAPC5 ANGPT1 ANK2 ANK3 ANKAR ANKMY1 ANKRD12 ANKRD27 ANKRD39 ANKRD40CL ANKRD44 ANKRD49 ANKRD53 ANKRD54 ANO2 ANO3 ANO6 ANTXR2 ANXA2 AP1AR AP2A1 AP3B1 AP4E1 APCDD1L APH1B APOL6 APOO APRT AQP6 ARFGAP3 ARHGAP17 ARHGAP18 ARHGAP19 ARHGAP33 ARHGAP36 ARHGEF10 ARHGEF2 ARHGEF3 ARHGEF37 ARHGEF38 ARHGEF6 ARID4B ARL1 ARL6 ARMC8 ARMC9 ARMCX3 ARMCX5 ARNT ARRB2 ASAH1 ASB11 ASB15 ASB17 ASB2 ASF1A ASIC2 ASPDH ASPNAT ASPRV1 ASXL2 ATF7IP ATF7IP2 ATG10 ATG3 ATG4B ATG5 ATL1 ATP13A2 ATP13A3 ATP2B4 ATP5IF1 ATP5MC1 ATP5MG ATP5MK ATP5PF ATP6AP1 ATP6V0E2 ATPSCKMT ATRAID ATXN10 ATXN7L1 AUNIP B3GNT9 B4GALT4 B9D2 BAG2 BAG6 BAIAP3 BAZ2A BBS12 BBS5 BBX BCAT1 BCCIP BCDIN3D BCL2L1 BCL6 BCL7A BCORL1 BDP1 BEND4 BET1 BIN1 BIVM BKGD BLOC1S5 BLTP2 BMP2K BNIP3L BNIP5 BOD1L1 BORCS6 BRD2 BRD8 BRICD5 BRPF1 BRWD1 BSCL2 BTBD1 BTBD10 BTBD18 BTBD2 BTN2A1 C10orf71 C16orf78 C16orf89 C17orf58 C18orf54 C19orf44 C19orf47 C19orf73 C1QTNF3 C1QTNF9 C1QTNF9B C1R C1orf105 C1orf122 C1orf210 C1orf216 C22orf31 C22orf39 C22orf42 C2CD3 C2CD4D C2CD5 C2orf15 C2orf42 C2orf69 C2orf76 C4orf33 C5orf24 C6orf15 C8orf34 C8orf76 CA10 CA9 CACFD1 CACNA2D4 CACUL1 CACYBP CADM2 CALHM6 CAMKK1 CAMKMT CAMTA1 CAMTA2 CAND1 CARF CARS1 CARS2 CASTOR1 CATSPERD CBFA2T2 CC2D1A CCAR2 CCDC102A CCDC107 CCDC110 CCDC112 CCDC116 CCDC121 CCDC122 CCDC134 CCDC136 CCDC138 CCDC141 CCDC148 CCDC149 CCDC150 CCDC158 CCDC181 CCDC191 CCDC24 CCDC27 CCDC33 CCDC34 CCDC70 CCDC71L CCDC74A CCDC78 CCDC80 CCDC88A CCDC89 CCDC9 CCDC90B CCDC93 CCNB2 CCNB3 CCNL2 CCNY CCNYL1 CCT3 CD320 CD44 CD46 CD84 CD96 CD99L2 CDC14C CDC42 CDC42EP3 CDC50A CDCA2 CDCA7 CDH24 CDHR3 CDIP1 CDK5RAP2 CECR2 CENPM CENPO CEP112 CEP55 CEPT1 CERS1 CES2 CFAP119 CFAP184 CFAP299 CFAP300 CFAP410 CFAP47 CFAP68 CGB1 CGB2 CGGBP1 CGREF1 CHCHD7 CHD8 CHID1 CHMP6 CHST15 CIAO3 CIBAR1 CIMAP1A CIMAP3 CIMIP4 CIMIP5 CIMIP6 CKAP2L CLDN12 CLEC7A CLIC4 CLINT1 CLK4 CLMB CLPB CLTC CLU CLVS1 CMAS CMBL CMC1 CMPK2 CMTR2 CMYA5 CNDP1 CNDP2 CNOT1 CNOT11 CNOT2 CNOT3 CNOT8 CNPY1 CNPY4 CNTNAP2 CNTNAP4 CNTRL CNTROB COA5 COBL COG1 COG6 COL21A1 COLEC11 COPB1 COPE COPRS COPS5 COQ3 COQ5 COQ7 COQ8A CORO1C CORO6 COX15 CPAP CPED1 CPPED1 CPT1C CRACR2A CRB1 CRCP CREBRF CRELD1 CRTC2 CRYM CRYZ CS CSDC2 CSGALNACT2 CSRNP2 CSTF2T CT55 CTAGE15 CTBP2 CTDNEP1 CTDSPL2 CTNNA2 CTRC CTSL CUL1 CUL4B CUL9 CWC15 CWH43 CXXC1 CXXC5 CXorf58 CYBRD1 CYCS CYFIP2 CYP3A5 CYP4F12 CYREN CYRIA CYYR1 D2HGDH DACH1 DAP3 DAPK1 DAPP1 DARS1 DBN1 DBNDD1 DBNDD2 DCAF1 DCAF15 DCAF16 DCAF17 DCAF4L1 DCHS2 DCLRE1C DCN DCTN1 DCUN1D3 DCUN1D4 DCUN1D5 DDAH1 DDI1 DDIAS DDIT4 DDIT4L DDX17 DDX19A DDX19B DDX21 DDX24 DDX41 DDX43 DDX55 DDX56 DDX60 DEF8 DENND4C DENND5A DENND5B DENND6A DENR DEPDC7 DEPP1 DGLUCY DHRS1 DHRS12 DHRS3 DHX40 DIAPH3 DIRAS1 DIS3L DIS3L2 DISP3 DLEC1 DLG2 DMAC2 DMAP1 DNAAF1 DNAAF8 DNAH6 DNAJA4 DNAJB14 DNAJB6 DNAJB9 DNAJC25 DNAJC27 DNAJC5B DNAL4 DNALI1 DNM3 DOCK10 DOCK8 DOK5 DONSON DOP1A DOP1B DORIP1 DPP9 DPY19L4 DPYSL5 DRC11 DRD4 DRICH1 DSPP DTNBP1 DTX3 DUSP11 DXO DYDC2 DYNC1I2 DYNC2H1 DZANK1 E2F3 E2F8 EBLN2 ECHDC1 ECI2 EDRF1 EEF1AKMT3 EEF2KMT EFCAB3 EFCAB6 EFCC1 EGFL6 EGFL7 EGFLAM EGR2 EHMT1 EIF2AK1 EIF2B3 EIF4G1 EIF5 ELAPOR2 ELF3 ELMO1 ELMOD3 ELN ELOVL5 ELP3 ELP4 EMC7 EMG1 EMILIN3 EML2 EMSY EMX2 ENDOV ENO1 ENOX2 ENPP6 ENSA ENTHD1 ENTPD6 EPB41L2 EPHA5 EPPIN EPRS1 EPSTI1 EQTN ERCC6L ERCC6L2 ERI1 ERICH6 ERMAP ERVMER34-1 ESCO1 ESPN ESR1 ESRRG ETDA ETFBKMT ETFDH ETFRF1 ETS1 ETV1 EVA1A EXD2 EXD3 EXO1 EXOC2 EXOC4 EXOC7 EYS F11R F2RL2 FABP7 FADS1 FAH FAHD2B FAM107B FAM110A FAM120C FAM124A FAM124B FAM133A FAM133B FAM161A FAM162A FAM167A FAM178B FAM181B FAM184A FAM216B FAM220A FAM221A FAM229B FAM241A FAM3B FAM76A FAM78B FANCD2 FAR1 FASTKD1 FASTKD3 FASTKD4 FBH1 FBLN7 FBXL13 FBXO11 FBXO24 FBXO3 FBXO31 FBXO44 FBXO7 FBXO9 FBXW7 FCRL1 FCRL5 FERRY3 FEZ2 FGD4 FGD5 FGGY FIG4 FIGN FIGNL1 FILIP1 FIMP1 FIP1L1 FIRRM FIZ1 FLNB FLYWCH2 FMC1 FN1 FN3KRP FNDC1 FNDC3A FNDC8 FOCAD FOSL2 FOXJ2 FRMD7 FRMPD2 FRY FSCB FSD2 FSIP2 FTSJ3 FUNDC2 FUZ FXYD6 FYCO1 FZD6 G3BP1 G6PC2 GABARAPL1 GABPB2 GABRG1 GAL3ST4 GALNT10 GALNT15 GALNT9 GARIN1A GARIN5A GARNL3 GAS7 GASK1B GATA2 GATC GBA2 GBP2 GBP3 GBP4 GCNT2 GEMIN5 GFAP GGCT GGNBP2 GGT5 GHITM GIMAP2 GIN1 GINS3 GIPC3 GK5 GLIPR1L2 GLT8D1 GLUL GNAI1 GNB5 GNG12 GNG2 GOLGA6L9 GOLGA8A GOLT1B GOPC GORASP2 GPAA1 GPAM GPAT2 GPAT3 GPATCH11 GPATCH2L GPC2 GPCPD1 GPN2 GPR107 GPR155 GPR85 GPS2 GRIN3B GRIPAP1 GSAP GSTA4 GSTCD GTF2IRD2 GTPBP10 GTPBP2 H3-3B H6PD HACE1 HACL2 HAO1 HARBI1 HAUS6 HCST HDAC11 HEATR3 HECW2 HELLS HELZ HEPACAM HEPHL1 HEXA HHAT HIF3A HIKESHI HMBOX1 HMCN2 HMGB1 HMGXB4 HNF4G HNRNPH3 HNRNPLL HOMER3 HOXC13 HP1BP3 HPCAL4 HPS4 HSBP1 HSD3B2 HSP90AB1 HSPB7 HSPB8 HVCN1 HYCC1 HYCC2 HYI IARS1 ICE1 ICE2 IDH1 IDH3A IER5 IFFO1 IFNL4 IFT172 IFT27 IFT46 IFT54 IFT56 IFT70A IGF2BP3 IGFN1 IKZF5 IL17RD IL22RA1 ILK ILKAP IMMT IMP3 IMP4 IMPG1 ING3 INKA2 INO80D INO80E INPP5B INSC INSM1 IP6K2 IPO7 IQCE IQCK IRGC ISM2 ISYNA1 ITM2C ITPRID2 ITPRIPL2 ITSN2 IWS1 IZUMO1 JADE2 JPH2 KANSL1L KANSL3 KASH5 KATNBL1 KBTBD13 KBTBD3 KBTBD4 KBTBD7 KCNE3 KCNIP2 KCNT2 KCTD18 KDELR3 KDM3A KDM4B KDM8 KIAA0040 KIAA0825 KIAA1958 KICS2 KIDINS220 KIF13B KIF16B KIF18A KIF20B KIF7 KIRREL2 KITLG KLC2 KLC4 KLF7 KLF8 KLHL13 KLHL25 KLHL26 KLHL29 KLHL34 KLHL35 KLHL4 KLHL8 KLK13 KRT23 KRT78 KRT80 KTI12 KYAT1 L3MBTL1 L3MBTL2 LACC1 LAMP5 LANCL2 LBH LCOR LDAH LDLRAP1 LENG8 LEO1 LETM1 LHX6 LIMA1 LIMCH1 LIMD2 LIMK2 LIPF LITAF LMAN2L LMF1 LMF2 LMO3 LPAR6 LPCAT4 LRGUK LRP10 LRRC36 LRRC37B LRRC4 LRRC41 LRRC75B LRRD1 LRRFIP2 LRRN3 LRRTM3 LSMEM1 LTA LYAR LYG1 LYPD3 LYPD6 LYPD6B LYRM2 LYRM7 LYSMD1 LZTFL1 M1AP MAB21L4 MAF1 MAGEA6 MAGED2 MAGED4 MAGT1 MAMDC4 MAMSTR MAN2B2 MAN2C1 MANEA MAP1LC3A MAP1S MAP3K19 MAP3K3 MAP3K7 MAP3K7CL MAP9 MAPK6 MAPK8IP2 MAPKAP1 MARCKSL1 MARS2 MASP1 MATCAP1 MATK MATN2 MATR3 MBLAC1 MBNL2 MBP MCAT MCF2 MCFD2 MCM10 MCRIP2 MCRS1 MCUB MDM4 MECOM MED10 MED13L MED23 MEGF10 MEIOB MEIOC MEPCE MEST METTL13 METTL18 METTL26 METTL8 MFGE8 MFSD12 MFSD6 MFSD6L MFSD8 MGAM2 MGARP MICOS13 MICU1 MID1IP1 MIEF1 MIER1 MIMS2 MINPP1 MIOS MIPOL1 MIS12 MITD1 MITF MKKS MKNK1 MKRN1 MLKL MMADHC MOB4 MON1A MON2 MORF4L1 MOSPD1 MPC2 MPHOSPH8 MPND MPP2 MPV17L2 MPZL3 MREG MRI1 MROH1 MRPL15 MRPL18 MRPL22 MRPL35 MRPL42 MRPS14 MRPS30 MRTFB MS4A15 MSANTD2 MSANTD3-TMEFF1 MSANTD4 MSTO1 MTA2 MTERF2 MTG2 MTHFSD MTMR6 MTMR7 MTNAP1 MTPAP MTRFR MTURN MTUS1 MUC19 MUCL3 MUSTN1 MXD3 MYBPC1 MYC MYCT1 MYEOV MYH2 MYH9 MYLK4 MYNN MYO16 MYO18A MYO18B MYPN MZB1 MZT2B N4BP2L1 NAA20 NAA50 NABP1 NADK2 NAE1 NAF1 NAP1L1 NAPEPLD NAXD NBAS NBN NBPF14 NCALD NCAPH2 NCOA4 NCOA7 NDC1 NDEL1 NDNF NDRG2 NDRG4 NDUFA5 NDUFAF7 NDUFB8 NDUFC2 NEIL2 NEIL3 NEK1 NEK8 NEMF NEURL2 NFAT5 NFATC2IP NFIB NFKB1 NGRN NHLRC4 NIM1K NIP7 NIPA1 NIPA2 NIPBL NIPSNAP3A NISCH NKIRAS2 NKX6-3 NLGN4Y NLRP1 NMRK2 NNT NOL10 NOL11 NOMO2 NOP16 NOP58 NOP9 NOTCH2NLA NPHP3 NPTN NPVF NR3C1 NRAP NRBF2 NRBP1 NRBP2 NRCAM NRG4 NRIP2 NRK NRP1 NRSN2 NRTN NRXN1 NRXN3 NSA2 NSL1 NSMF NSRP1 NSUN5 NT5C3A NTN4 NTN5 NTNG1 NUDC NUDT12 NUDT21 NUDT4 NUP54 NUP62 NUP62CL NUP98 NXF2B NXPH3 NYAP1 OAT OCEL1 ODAD1 ODAD3 ODAPH OGN OGT OLA1 OLFML2B OLIG1 OPALIN OPCML OPLAH OR2W3 OR7A10 OR7A5 OR7C2 ORAI2 ORC3 ORMDL1 OSBPL5 OSBPL8 OSCP1 OSER1 OTUD6B OTULINL OVOL1 OXR1 P4HA3 P4HTM PAAF1 PABIR2 PABIR3 PABPC3 PABPC5 PACRGL PACSIN1 PACSIN2 PAF1 PAFAH1B1 PAICS PAIP1 PAIP2 PAK4 PALB2 PALS1 PAQR6 PARP12 PARP6 PARVB PARVG PASK PATZ1 PAX6 PAXIP1 PCBD2 PCDH15 PCDH20 PCDH9 PCDHB16 PCDHB5 PCLO PCNP PCNX3 PCNX4 PCSK4 PCSK5 PCYOX1L PDCD11 PDCL PDE1A PDE4DIP PDE6G PDE8B PDHB PDPR PDS5B PEG3 PELI3 PER3 PEX11G PGAP1 PGAP2 PGBD2 PGLYRP1 PGLYRP4 PGM2 PHC3 PHF3 PHF8 PHLDB2 PHOSPHO2 PHPT1 PHYHIPL PHYKPL PI15 PICK1 PID1 PIGO PIGR PIGT PIH1D2 PIK3CB PILRB PIP5K1C PISD PIWIL4 PKDCC PKNOX2 PLA2G15 PLA2G4C PLA2G6 PLAA PLAGL1 PLBD2 PLEKHA5 PLEKHF2 PLEKHH2 PLEKHM1 PLPBP PLPPR2 PLSCR4 PLXNA4 PM20D1 PMF1 PNKD PNLIPRP1 PNMA3 PNMA6F PNMA8A PNPLA3 PNPLA8 POC5 PODNL1 POFUT2 POLDIP3 POLI POMGNT1 POMK POU5F2 PPA2 PPDPFL PPFIBP2 PPHLN1 PPIL4 PPM1B PPM1E PPM1K PPM1N PPP1R1C PPP1R35 PPP1R3C PPP3CA PPP4R2 PPP6R3 PPT2 PRAMEF1 PRAMEF10 PRAMEF11 PRAMEF2 PRDX5 PRELID2 PREX1 PRH1 PRIMPOL PRKACB PRKRA PRMT9 PRPF31 PRPF40B PRR18 PRR22 PRR3 PRR30 PRR35 PRR5-ARHGAP8 PRR5L PRRC1 PRRC2C PRSS23 PSD3 PSG8 PSME3IP1 PSORS1C1 PSORS1C2 PSPH PTBP3 PTDSS2 PTP4A1 PTPA PTPN5 PTPRA PTTG1IP PUS10 PUS7L PVRIG PXMP4 PXN PYROXD1 QRSL1 QSER1 QTMAN RAB10 RAB14 RAB17 RAB18 RAB1A RAB1B RAB23 RAB30 RAB33B RAB39B RAB3GAP2 RAB5B RAB6C RAB8B RABEPK RABGAP1 RABGAP1L RABL3 RACGAP1 RAD17 RADIL RADX RAI14 RALGAPB RALYL RANBP17 RANBP3L RANGRF RAP1B RAP1GAP2 RAP2C RAPGEF1 RASA1 RASAL1 RASSF2 RASSF5 RASSF6 RBBP9 RBFA RBFOX2 RBM10 RBM23 RBM26 RBM33 RBM4 RBM41 RBM46 RBM48 RBMX2 RBMXL1 RC3H2 RCBTB1 RCC1L RCSD1 REC8 REEP1 RELN REM2 RERGL RETREG1 RETREG3 RETSAT REX1BD REXO4 RFX7 RGL2 RGMA RGPD4 RGS5 RHBDD3 RHO RHOA RHOT1 RHOXF2 RHOXF2B RIBC2 RIC8A RIF1 RILP RILPL2 RIMOC1 RIMS2 RIN2 RITA1 RMDN2 RMI2 RMND5A RMND5B RNASEH2B RNASEL RNF115 RNF135 RNF146 RNF167 RNF181 RNF186 RNF213 RNF216 RNF24 RNF32 RNF34 RNF38 RNF40 RNF41 RNPEP ROGDI ROPN1 RORC RPAP3 RPGRIP1 RPL3 RPL36 RPN1 RPRD1A RPS24 RPS6KC1 RRAGB RRAGD RRM2B RRP1 RSPH6A RSRC2 RTCB RTL3 RTN4R RTN4RL1 RTTN RUNDC3A RUNX1 RUSC1 RUSF1 RUVBL2 RWDD2B RWDD3 SACK1A SACK1B SACK1E SACM1L SACS SAMD14 SAMD4A SAMD9 SAMD9L SAMHD1 SAMTOR SAP130 SAR1A SAR1B SARAF SASH3 SASS6 SAYSD1 SBNO2 SCAF4 SCAMP5 SCIMP SCLT1 SCMH1 SCML2 SCN3B SCP2D1 SCYL3 SDHAF1 SEC14L2 SEC24C SEC31A SEC31B SEC61A1 SEC63 SECISBP2 SELENOF SELENOS SEMA4F SENP3 SENP7 SEPTIN11 SEPTIN12 SEPTIN3 SEPTIN7 SERHL2 SERINC1 SERP1 SERPINB6 SERPINB8 SERPINI1 SESN2 SETD2 SEZ6 SEZ6L SFT2D2 SFT2D3 SGCD SGIP1 SGTA SH2B1 SH2D6 SH3BGRL SH3BP1 SH3BP5 SH3YL1 SHARPIN SHISA5 SHISAL2A SHLD1 SHPRH SIAH1 SIGLECL1 SIK2 SIRAL1 SIRPB1 SIRT5 SIRT6 SIRT7 SLAMF6 SLAMF7 SLC12A8 SLC13A3 SLC16A1 SLC16A14 SLC24A4 SLC25A28 SLC25A31 SLC25A41 SLC25A42 SLC25A45 SLC25A46 SLC27A6 SLC2A10 SLC2A14 SLC30A10 SLC30A5 SLC30A7 SLC30A8 SLC31A1 SLC35A3 SLC35A4 SLC35B3 SLC35F2 SLC37A3 SLC38A10 SLC38A11 SLC38A3 SLC38A9 SLC40A1 SLC41A1 SLC41A2 SLC46A3 SLC47A1 SLC47A2 SLC48A1 SLC4A7 SLC66A3 SLC67A2 SLC6A13 SLC6A16 SLC71A1 SLC71A2 SLC7A2 SLC7A6 SLC9A4 SLC9A8 SLC9A9 SLCO1C1 SLCO2B1 SLFN11 SLFN13 SLFN14 SLFN5 SLIRP SLIT3 SLITRK2 SLITRK6 SLMAP SMAD1 SMAP2 SMC2 SMC4 SMC6 SMDT1 SMIM12 SMIM2 SMIM43 SMOC2 SMPD4 SMTNL2 SMYD1 SMYD3 SNAP91 SNRK SNRNP40 SNRNP70 SNTG1 SNX13 SNX16 SNX21 SNX24 SNX32 SOCS5 SOHLH2 SORBS1 SOWAHC SOX6 SP140 SP140L SPACA6 SPACA9 SPAG16 SPATA17 SPATA21 SPATA24 SPATA2L SPATA31E1 SPATA31H1 SPATA7 SPATS2L SPEN SPHK2 SPHKAP SPICE1 SPIN1 SPIN2A SPINDOC SPIRE1 SPNS1 SPNS3 SPOPL SPRING1 SPRY2 SRBD1 SRD5A3 SRL SRRT SRSF5 SS18L1 SSBP2 SSPN SSU72 SSX2IP ST7L STAG1 STAG2 STAG3 STAM2 STARD13 STARD5 STARD8 STARD9 STAT1 STAU1 STAU2 STEAP3 STIL STING1 STK40 STMN4 STPG2 STPG3 STPG4 STRADA STRAP STRBP STX12 STX5 STXBP6 SUCO SUGP2 SULF2 SULT4A1 SUMF2 SUN1 SUN2 SUN3 SV2A SVIP SWSAP1 SYAP1 SYBU SYF2 SYNE2 SYNPO SYNPR SYT1 SYT11 SYT13 SYT3 SYT8 SYTL1 SYTL4 SYVN1 TAB2 TADA3 TAF6 TAFA2 TAGLN TAOK2 TAOK3 TAPT1 TARDBP TAX1BP1 TBC1D10B TBC1D22A TBC1D26 TBC1D3 TBCD TBL2 TCAF2 TCAIM TCF12 TDRD6 TEAD4 TEFM TEKT4 TES TET3 TEX14 TEX26 TEX29 TEX30 TEX44 TEX47 TFDP2 TFE3 TFEC TFIP11 TGOLN2 THAP6 THEMIS2 THNSL2 THY1 TIGAR TIGD6 TIMCC TIMM29 TIMMDC1 TIPARP TIPE3 TIPRL TJAP1 TLCD3B TLE4 TLR1 TM2D2 TM4SF20 TMC7 TMCO4 TMCO6 TMED10 TMEFF2 TMEM106B TMEM127 TMEM130 TMEM131 TMEM132A TMEM139 TMEM140 TMEM143 TMEM144 TMEM145 TMEM160 TMEM161A TMEM161B TMEM163 TMEM164 TMEM168 TMEM175 TMEM177 TMEM178A TMEM18 TMEM182 TMEM184A TMEM184B TMEM191C TMEM192 TMEM196 TMEM203 TMEM209 TMEM213 TMEM214 TMEM222 TMEM231 TMEM243 TMEM248 TMEM259 TMEM273 TMEM39A TMEM44 TMEM47 TMEM50B TMEM87B TMEM9 TMIGD2 TMTC3 TMX1 TMX4 TNFRSF10B TNIP1 TNN TNNI1 TNNT3 TNS2 TNS3 TOLLIP TOR1AIP2 TP53BP1 TP53INP2 TPD52 TPM1 TPM3 TPST2 TRABD TRAF1 TRAF3IP3 TRAF7 TRAK1 TRAPPC11 TRAPPC12 TRAPPC13 TRAPPC14 TRAPPC6B TRDMT1 TRIB1 TRIM37 TRIM41 TRIM56 TRIR TRMT1 TRMT112 TRMT61B TRNT1 TRPM2 TRPM3 TRPV1 TRPV4 TRUB1 TSC2 TSC22D1 TSC22D3 TSGA13 TSHZ2 TSHZ3 TSKU TSLIG2 TSPAN33 TSPYL1 TSPYL2 TSR3 TTC21B TTC23L TTC31 TTC38 TTC7A TTC7B TTC8 TTLL1 TTLL3 TTLL5 TTLL6 TUFT1 TVP23B TWF2 TWNK TXLNB TXNDC2 TYW2 UBA2 UBA3 UBA5 UBA6 UBAP1 UBE2Q2 UBE3B UBL3 UBN2 UBQLN1 UBR3 UBXN11 UFSP2 UIMC1 UMPS UNC45A UNC50 UNG UPB1 UPRT UQCC4 URGCP USO1 USP1 USP10 USP18 USP22 USP37 USP38 USP44 USP53 USP8 USPL1 UTP3 UXS1 VAMP1 VAMP4 VCL VCPIP1 VEZT VIPAS39 VIRMA VMA22 VMP1 VOPP1 VPS13D VPS18 VPS29 VPS33A VPS35 VPS35L VPS37A VPS39 VPS50 VPS54 VSIG10 VSTM2A VSTM2L VTA1 VWA3A VWC2 WAC WBP1L WDCP WDPCP WDR44 WDR47 WDR54 WDR64 WDR75 WDR86 WDR93 WIPF1 WIPF2 WIPI2 WSB1 WTAP WWP1 XAF1 XIRP1 XKR6 XPNPEP3 XPO1 XRN1 XRN2 XYLB YDJC YIPF5 YJU2 YJU2B YPEL1 YY1AP1 ZBED8L ZBTB20 ZBTB33 ZBTB37 ZBTB7B ZC3H13 ZC3H14 ZCCHC2 ZCWPW1 ZDHHC16 ZDHHC4 ZFAND2A ZFAND6 ZFP62 ZFP69B ZFP82 ZFYVE16 ZFYVE26 ZGRF1 ZMAT5 ZMIZ2 ZMYM2 ZMYND10 ZMYND12 ZMYND15 ZMYND8 ZNF106 ZNF12 ZNF195 ZNF2 ZNF20 ZNF23 ZNF25 ZNF274 ZNF280C ZNF280D ZNF292 ZNF302 ZNF334 ZNF34 ZNF346 ZNF366 ZNF382 ZNF407 ZNF43 ZNF436 ZNF438 ZNF439 ZNF444 ZNF449 ZNF468 ZNF471 ZNF480 ZNF493 ZNF513 ZNF514 ZNF524 ZNF534 ZNF540 ZNF562 ZNF57 ZNF589 ZNF595 ZNF600 ZNF605 ZNF610 ZNF621 ZNF638 ZNF682 ZNF7 ZNF746 ZNF750 ZNF75D ZNF766 ZNF770 ZNF773 ZNF776 ZNF780A ZNF783 ZNF786 ZNF789 ZNF791 ZNF800 ZNF804A ZNF804B ZNF821 ZNF827 ZNRF1 ZNRF2 ZRANB2 ZRANB3 ZSCAN21 ZSCAN26
Column: CG-21-531_SD1.xlsx-All_proteins-Gene_names_primary; CG-21-531_SD1.xlsx-787-Gene_names_primary
Caption: Supplementary material is available on the publisher’s website along with the published article

Paper: PMC7604745
